Gene lists read by software from the paper's tables and supplementary files (Rummagene). Names were converted to human gene symbols, whatever the organism studied; row order is not kept.

Genes (7): FKBP5, DHCR24, CENPN, NCAPD3, LIFR, MLPH, SAT1
Column: pone.0066902.s004.xlsx-Table-S4-NGS-n10-in-refranks-Sa-Unnamed_1; pone.0066902.s004.xlsx-Table-S4-NGS-n10-in-refranks-Sa-DSEq_analysis_results_Green_these_are_the
Caption: the microarray dataset. All these genes lay within a SamR reported FDR of . **Table S4**  The gene signature obtained from DESeq analysis on the NGS dataset. Also included in this table are the signed ranks of these 10 probesetIDs in the six instances of reference profiles for cotinine. The magnitude of the rank indicates the importance of the gene in that reference profile; a minus sign indicates that the gene was down-regulated in the drug treatment experiment.(XLSX)  Click here for additional data file

Genes (18): CSGALNACT1, KLK2, TMPRSS2, PMEPA1, KCNMA1, CAMKK2, NKX3-1, PRR16, PTGER4, GREB1, THBS1, C1orf116, ABCC4, HPGD, CENPN, ALDH1A3, KLK3, FKBP5
Column: pone.0066902.s005.xlsx-Table-S5-Microarray-n23-in-refr-Unnamed_1; pone.0066902.s005.xlsx-Table-S5-Microarray-n23-in-refr-Unnamed_2
Caption: for this gene in the unstimulated state, hence ratio(stimulated/unstimulated) and logratio are not defined. **Table S5**  The gene signature obtained from SamR analysis on the microarray dataset. Also included in this table are the signed ranks of these 23 probesetIDs in the six instances of reference profiles for cotinine. The magnitude of the rank indicates the importance of the gene in that reference profile; a minus sign indicates that the gene was down-regulated in the drug treatment experiment.(XLSX)  Click here for additional data file

Paper: PMC3694114
